Paper: PMC3399554
Gene lists read by software from the paper's tables and supplementary files (Rummagene). Names were converted to human gene symbols, whatever the organism studied; row order is not kept.

Column: bbi-6-2012-169.nxml--Genes
Caption: the loci without interaction was conducted (all results P < 0.01 are presented in **Table 2**)  Significant results for single locus association of 298 SNPs in 19 genesTP53INP1FTOTCF7L2KCNQ1KNF1BIGF1
Genes (18): BCL11A FTO GCKR HMGA2 HNF1A HNF1B IGF1 IRS1 KCNJ11 KCNQ1 KLF14 MTNR1B PPARG PRC1 TCF7L2 TP53INP1 WFS1 ZFAND6
